Gene lists read by software from the paper's tables and supplementary files (Rummagene). Names were converted to human gene symbols, whatever the organism studied; row order is not kept.

Genes (6): HCFC1, VAV3, BCL2, CLIP2, TAF10, GRPEL1
Column: main.nxml-Table_2-RNA-seqsymbol

Paper: PMC11914169
